Source: Rummagene, which extracts columns of genes from supplementary tables. Genes are given as human symbols even where the study used another organism, and not in the table's order.

Genes (82): ADCK5 AGAP6 AKIP1 AMDHD2 ANKMY2 ANP32B ARHGEF12 ATIC BANF1 BNC1 C1orf105 CAV1 CBY1 CDC25C CDH11 CFAP251 CHEK2 CKAP5 CLK2 CPVL CREB5 DDB2 DDX28 DHX35 DPP3 DUSP5 ELAVL2 ELP5 FAM156B FBXL6 FCER1A GALNT18 GLDC HERC5 HMGN2 IFFO2 IFT27 IFT38 IL33 IRS1 JAG2 KCND3 LRIG2 LY6H MAD2L2 MRPL11 MRPL2 MSH6 MTHFSD NLN NUP85 OGG1 OPN5 PAOX PGBD5 PHB2 PISD PLCD4 POLR1E PSMB8 PSME2 PTTG1 RFC2 RMDN1 RNPS1 RPA1 SDHA SDHB SEC22C SEPHS2 SF3B5 SHMT1 SNRPA SSRP1 THOC6 TICRR TMEM143 TSPAN4 TWF2 UTY VAV2 VDAC1
Column: scrt449-S1.xlsx-2A_Y-27632_upregulated-Gene
Caption: two different passes of cells from one individual in the presence or absence of **1**  Additional file 1: Table S1Select datasets from microarray data. A, B. Microarray data were sorted on “Adjusted P-Value for Diff of treatment = (N3 + Y)-(N3)” and all genes with P <0.05 are listed in the Y-27632 up-regulated or Y-27632 down-regulated sheet. C. Differentially expressed genes identified using the R software package Limma are shown in the Limma differentially expressed genes tab. D. Genes previously implicated as epidermal stem cell markers, senescence associated genes or pluripotency-associated genes are listed with their corresponding expression data  Click here for file

Genes (338): A2ML1 A4GALT AAK1 ABCA12 ACAP2 ACOT11 ACP3 ACSL1 ADGRG1 ADGRL2 ADIRF AGRN AHR AKTIP ALDH1A3 ANKRD22 ANKRD35 AQP9 ARHGEF37 ARL5A ASPRV1 ASS1 ATMIN ATP12A ATP6V0A1 ATXN1 BICDL2 BPIFC BSPRY BTG1 BZW1 C5orf46 C6orf15 CALB2 CALCOCO2 CALML5 CARD18 CASP4 CAST CCDC9B CD24 CD82 CEACAM6 CERS3 CGN CHMP4C CIB2 CIPC CLCN3 CLDN23 CLDN7 CLIC3 CLINT1 CLIP1 CLTB CMKLR2 CNFN CNKSR3 COBLL1 COL11A2 CPE CPM CPTP CRB3 CRCT1 CRISPLD2 CRNN CST6 CWH43 CYB5R2 CYB5R3 CYP4B1 CYP4F22 CYP4F3 CYSRT1 CYTH1 DAAM1 DBNDD1 DBNDD2 DHRS11 DHRS3 DHRS9 DIP2B DLG1 DNAJA4 DSC2 ENDOD1 EPHX3 ERP27 FA2H FADS3 FAM135A FAM3D FAM43A FLG FUT2 FUT3 FYTTD1 GAS6 GCNT3 GDPD3 GFPT1 GLRX GLTP GRHL1 GRHL3 GSDMA GSDMC H2AC18 H2AC6 H2AC8 H2BC21 H2BC5 HAL HECTD3 HIP1R HOPX HPGD HSPB1 HSPB8 ID1 IDS IER3 IER5 IGFL2 IL36RN IL38 IQSEC2 ISG20 ITPRIP IVL KAT2B KAZN KCNK1 KCNK12 KCTD21 KIAA0513 KLK11 KLK12 KLK13 KLK5 KLK6 KLK7 KLK8 KPRP KRT1 KRT10 KRT13 KRT17 KRT23 KRT34 KRT77 KRT78 KRT80 KRT81 KRTDAP LACTB LAD1 LAMP2 LCE3D LCE3E LCE6A LCN2 LGALS8 LGALSL LIPG LIPM LPXN LRRC37A LRRC8B LSR LY6G6C LYPD3 LYPD5 MAL MALL MAMDC2 MAN2B2 MANSC1 MAP2 MARCHF3 MAST4 MBOAT2 ME1 METRNL MFSD1 MFSD6 MLPH MPZL2 MSMO1 MSRB3 MUC1 MUCL1 MYL9 NCCRP1 NCF2 NCK2 NDRG2 NEBL NFATC4 NIBAN2 NIPA1 NLRX1 NPW NRBF2 NSF NUAK2 OSTF1 OTUB2 PCSK6 PERP PGRMC2 PI3 PIM3 PITX1 PLA2G4E PLA2G7 PLCD1 PLD5 PLEKHA7 PLEKHM1 PLOD2 POF1B PPARD PPP2R2B PPP3CA PRB1 PRB2 PRB4 PRDM1 PRICKLE2 PRKAR1A PROM2 PRRT3 PRSS2 PRSS27 PSG11 PSORS1C2 PTTG1IP PYCARD RAB11FIP1 RAB9A RAC1 RAET1E RAET1G RAET1L RAP1GAP RBM47 RDH11 RELCH RHCG RIMBP3C RNASE7 RNF144B RPL21 RPTN RTL8C S100A11 S100A4 S100A7 S100P SAMD9 SASH1 SBSN SCEL SCNN1A SDCBP2 SDR42E1 SDR9C7 SEC14L2 SERPINA3 SERPINB13 SERPINB3 SERPINB6 SGPP2 SH2D4A SH3BGRL2 SH3KBP1 SHROOM3 SIAE SLC12A8 SLC25A43 SLC37A2 SLC39A2 SLC39A8 SLC44A1 SLC44A3 SLC5A1 SLC6A14 SLPI SMPDL3B SNX2 SNX24 SORT1 SOX21 SPINK5 SPINK6 SPINK7 SPNS2 SPRR1A SPRR2E SPRR3 SPRR4 SPTLC3 STK40 STN1 STRN STX19 SULT2B1 SVIL TDRD7 TIMP2 TINAGL1 TIPE3 TMEM125 TMEM45A TMEM86A TNIP1 TP53I3 TPD52L1 TRADD TRIM2 UGT1A6 UGT2B7 ULBP2 UPK1A UPK1B USP6NL VASN VPS37C VPS50 VSIG10L VSIR VWA5A WFDC5 WSB2 XKRX ZMIZ1
Column: scrt449-S1.xlsx-2B_Y-27632_downregulated-Gene

Genes (91): ACSL1 AQP9 ASPRV1 ATP12A C5orf46 C6orf15 CALB2 CALML5 CCDC9B CEACAM6 CNFN CPVL CRCT1 CRISPLD2 CRNN CST6 CWH43 CYB5R2 CYP4F22 CYSRT1 FAM43A FAM50A FLG GCNT3 GDPD3 GLDC HAL HERC5 HOPX HSPB8 IER3 IGFL2 IL38 IVL KCNK12 KLK12 KLK5 KLK6 KLK7 KLK8 KPRP KRT1 KRT23 KRT34 KRT77 KRT80 KRTDAP LCE3D LCN2 LORICRIN LY6G6C LYPD3 LYPD5 MALL MAP2 MUCL1 NCCRP1 PCSK6 PERP PLD5 POF1B PRSS27 RAB11FIP1 RAET1L RNASE7 S100A7 S100P SBSN SCEL SCNN1A SDCBP2 SEC14L2 SERPINB13 SERPINB6 SH3KBP1 SLC5A1 SLPI SPINK7 SPRR2E SPRR3 SPRR4 SULT2B1 TIMP2 TMEM125 TMEM45A TMEM79 TPD52L1 TRNP1 UGT1A7 UPK1B VASN
Column: scrt449-S1.xlsx-2C_Limma_diff_expressed_genes-ensembl_gene_id

Genes (96): ACSL1 ADIRF AQP9 ASPRV1 ATP12A C5orf46 C6orf15 CALB2 CALML5 CARD18 CCDC9B CD24 CEACAM6 CNFN CPVL CRCT1 CRISPLD2 CRNN CST6 CWH43 CYB5R2 CYP4F22 CYSRT1 FAM43A FAM50A FLG GCNT3 GDPD3 GLDC HAL HERC5 HOPX HSPB8 IDS IER3 IGFL2 IL38 IVL KCNK12 KLK12 KLK5 KLK6 KLK7 KLK8 KPRP KRT1 KRT23 KRT34 KRT77 KRT80 KRTDAP LCE3D LCN2 LY6G6C LYPD3 LYPD5 MALL MAP2 MUCL1 NCCRP1 PCSK6 PERP PLD5 POF1B PRSS27 RAB11FIP1 RAET1L RNASE7 S100A7 S100P SBSN SCEL SCNN1A SDCBP2 SEC14L2 SERPINB13 SERPINB6 SH3KBP1 SLC5A1 SLC6A14 SLPI SPINK7 SPRR2E SPRR3 SPRR4 SULT2B1 TIMP2 TMEM125 TMEM45A TMEM79 TPD52L1 TRNP1 UGT1A7 ULBP2 UPK1B VASN
Column: scrt449-S1.xlsx-2C_Limma_diff_expressed_genes-hgnc_symbol

Genes (21): CD34 CD44 CDKN2A CTNNB1 DSG3 EGFR ITGA6 ITGB1 ITGB2 KLF4 LRG1 LRIG1 MYC NOTCH1 NOTCH2 NOTCH3 RAC1 SOX2 TERT TFRC TP63
Column: scrt449-S1.xlsx-2D_Putative_Reg_gene_exp-Gene

Paper: PMC4055106
